Gene lists read by software from the paper's tables and supplementary files (Rummagene). Names were converted to human gene symbols, whatever the organism studied; row order is not kept.

Genes (477): KHDRBS1, HACL2, SF3B2, MKRN3, COPS5, AAR2, FUS, ACAD10, CPSF6, SASH3, PLEKHA4, INS, SMARCC1, SFPQ, ZC3H14, RIGI, RBM4B, MDC1, PUF60, WRAP73, NUP42, MAGOH, APOBEC3D, TRIM28, THRAP3, SRPK2, AKAP9, SNRPF, TRIM55, SRSF7, ZFR, TRIM37, ITGA4, SF3B1, UPF1, CCDC93, CEP85, KHDRBS2, CSNK1A1, SUMO1, AUTS2, DNAJC17, ZC3H11A, RBMXL1, TCF4, HNRNPCL1, PURG, BUD31, DHX30, TAF15, CUX2, NEDD8, PTBP3, DNAJC11, MOV10, ZCCHC7, XPO1, CLEC7A, BANF1, KPNA4, COPA, GPHN, VRK3, NCAM2, SH3KBP1, PPIA, PRC1, NEK4, HCK, MYBBP1A, YES1, CCDC9, XAB2, SSR3, NUPR1, CSNK2A1, MRPS9, BRCA2, CWF19L2, TNIP3, MYO6, CRBN, PITPNM3, STAU1, ZNF326, KPNA1, SRSF3, IVNS1ABP, RTN1, VDAC3, RBM22, AGO4, MMP12, RHOBTB1, NUFIP2, ARRB2, PAIP1, BLK, PRKRA, GRWD1, RPL31, CLK2, MAU2, MTERF3, ZNF57, TRIM25, KLHL20, CASC3, PABPC1, HNRNPM, HMGN4, ITFG1, NLRP3, CAPZB, SNU13, SRPK1, VAPB, HNRNPA2B1, SART1, TRA2B, H2AC13, PHKB, EIF4A3, LMO2, MTF1, PRKDC, H2BC3, ADARB1, SRRM2, SREK1, CDK2, UBQLN2, CUL7, MCM2, CFTR, RBMX, PHAX, CUL1, BARD1, CUL2, CNBP, ELAVL1, YWHAQ, BRCA1, TNIP2, SH3BGRL, NOP14, SAFB2, SDCBP, ENY2, CHD4, SF3A1, SNRNP200, LMBRD1, TTLL13, IGF2BP1, CIC, PSD2, NCBP3, USP37, FSBP, HNRNPA1L2, BTF3, CCDC40, HNRNPA1, MTMR7, KIF23, CHD3, RPL36, RC3H1, XRN2, HNRNPD, TADA2A, ILF2, LARP1, TPBG, TOMM40, PTK6, UBL4A, HNRNPU, WDR5, MKRN1, CEP250, SYT4, LARP7, KPNB1, CEBPA, IL7R, GAN, ZNF804A, DLG4, DUSP11, RBMS2, ANLN, UTP3, GPKOW, PRP4K, FBXW7, H2AC4, KIF20A, ELAVL2, MEPCE, USP39, MAP4, APOBEC3B, HNRNPL, ESR1, CAND1, PRPF8, HNRNPR, SHC1, PINK1, CCDC33, PIN1, CMTR1, PCBP1, RBX1, RIT1, TRAF3, CCNF, SSRP1, KIF14, UTP14A, NR2C2, MKRN2, RNF2, AQR, RNPS1, CHMP4C, LMO3, MYC, CCDC85B, BIRC3, RBM41, MYLK2, KMT5A, KRAS, YBX1, LIN28A, SMARCA4, NOAZFP, AGO2, ISY1, CCNE2, HNRNPA0, PTCD1, PSMA3, PRR3, UBE2I, ZNF346, RANBP2, CAMSAP2, AGO1, PPIE, PHF6, DPP4, PKDREJ, NGRN, INPPL1, CTNNB1, AGR2, TEPSIN, RRS1, H4C1, BTRC, CWC22, U2AF2, SMU1, TRA2A, SRSF8, ATG13, DDX5, NKAPD1, TRIM14, ZC3H18, PPP1CA, PPP1CC, MATR3, VHL, WDR18, MRPL40, CLK3, ZNF581, NXF1, DHX36, CUL5, RAB5A, PRAME, SNAI1, SRSF5, FBXO6, SSX2IP, PALB2, ESS2, PIH1D1, CWF19L1, SNRPA, ZC3H3, RPL6, HMGB1, ZCCHC3, DHX8, GPAM, LAPTM5, COPB2, STAU2, XIAP, TOP1, BRIP1, DDX21, SPOP, DDX39B, H2AX, HNRNPC, EFTUD2, FGR, DENND2B, NCAPH, RNF4, RBBP6, OGT, NLRP7, RBM39, HEXIM1, YTHDC1, UFL1, RHOBTB2, REPIN1, APEX1, SUGP2, CHMP4B, NCOA5, VRK1, PRKN, DHX9, YAP1, UBC, RAD51, MAP7, PAN2, MEOX2, LARP4B, CDKN2A, SND1, TMPO, QKI, ECT2L, TARDBP, IFIT1, SNRPB, MRPL23, RPUSD4, FAS, YWHAE, CDK9, BRD4, ERG, CRNKL1, FN1, STRBP, FZR1, GNL1, MGMT, SNIP1, CYLD, DKC1, APOBEC3F, WDR76, CHCHD1, RBM47, EMC9, ADAM30, SOX2, DDRGK1, PABPC4L, CCDC12, SMARCD1, TOMM22, EIF2AK2, BCLAF1, PTBP2, SYNCRIP, PRNP, MCM5, PNN, KRT14, SUPV3L1, UBE2A, PSPC1, EED, NUDCD2, DHX40, PUM1, CDCA5, CDC40, VDAC2, SNRPC, RECQL4, EPS8, VIRMA, LARP1B, RALYL, XRCC5, NKRF, IGF2BP2, FANCD2, OBSL1, MRPL42, NTRK1, RC3H2, PJA1, F8, PABPC5, CUL3, CIT, H1-4, FXR2, HNRNPUL2, FYTTD1, RRP7A, GRB2, SAP18, KPNA3, VCAM1, MAGEH1, CDC5L, PUM2, HNRNPAB, SNRNP70, HNRNPDL, HNRNPA3, EGFR, KPNA5, PDZD8, TTBK1, METTL14, SEMA4F, WWP2, DISC1, ILF3, SUPT5H, SRC, HNRNPH1, RBM14, SNW1, RALY, FAM120A, HNRNPCL2, SF3A2, PPHLN1, SPRTN, KHDRBS3, MED1, FAM120C, LMNA, NCBP1, PAX6, AP1M1, ECT2, ZFYVE26, TFCP2, SYF2, EP300, CELF1, OR5A2, KPNA2, FBXW11, RBPMS2, GSPT2, KRT17, BRINP1, PHB1, RBM45, SRSF1, CLEC2D, LIN28B, SHANK3
Column: 41467_2023_38797_MOESM7_ESM.xlsx-4d_BioGRID_RBP-BIOGRID_HNRNPC
Caption: proteins were identified, many of which were unknown to complex with LIS1 (Supplementary Data **4a**)  Supplementary Data 4

Genes (781): LARP1, RPL13, NIP7, DYRK2, GSPT1, RIOX2, RPL8, SRSF3, VDAC2, RARA, MRPS16, SPATS2, INPPL1, SMARCA5, TMPO, AGO2, UBC, METAP1, MRPS9, UTP23, NR3C1, TTC33, UBQLN2, IFNAR1, TXNDC16, RPL13A, KRI1, MRPS5, TMEM41B, CD81, VCAM1, TBL3, MRPL50, LRRIQ3, RPN1, RC3H2, PPIE, RPL7A, U2AF1, RAN, GTPBP4, PAX4, U2AF2, CRY1, H3-4, RPS6, NOP56, RPUSD4, RPS6KA3, MRPS25, DCUN1D1, DDX5, SYNCRIP, ITGAL, ANLN, RPSA, FASTKD2, EIF3J, DUX4, EIF6, NOA1, MRPL42, ARRB2, MRPL4, SORCS2, SRP72, BTRC, NEDD1, MRPL47, RPS19, SAFB, USP10, TOP1, VRK3, EIF2B1, CDK7, HSP90B1, GTF3C1, CALCOCO2, ERCC6, UBASH3B, MRPS22, PRDM2, PAN2, C19orf53, RPS4X, APEX1, UFL1, CCDC178, MTF1, SMURF1, TOM1L1, RPS26, SNIP1, TRIM28, RFC3, SERBP1, ADRB2, NEDD8, MRPL44, ESF1, MAU2, RBPMS2, SRBD1, MRPL40, WWOX, SRSF7, STAG2, UBL4A, RPS2, TPBG, TUBG1, AATF, SLC25A5, MAP10, PIN1, GNL2, CMTR1, GOLGB1, EFTUD2, LUC7L3, TCERG1, KDM4B, TRMT1L, EIF3C, RTCB, AK1, NOC2L, EGFR, KRAS, SNRPD1, SF3A2, RPS11, PLCH2, C12orf43, POLR2J, DTX3, C18orf21, ARMC12, LTV1, HNRNPU, RCHY1, SART3, MRE11, RNF146, RAD17, TRA2A, SPDL1, SUPT16H, RPL22, LARP1B, EIF4A3, RBM8A, CTNNB1, MRPS34, MRPL30, FAF1, WDR5, FBXL6, STAU1, TMEM139, WRAP53, LBR, MTCH2, SNRNP70, MRPS11, WBP4, NCSTN, FUS, CDK9, MYH9, SLC7A5, HNRNPC, SURF6, PCBP1, YAP1, IFIT3, RPS10, YTHDC1, EIF3D, RPL35, NMT1, USP11, NUP153, RAB2A, MRPL58, DNAH1, AR, CLTCL1, MTERF3, IGF2BP3, ESPL1, RPL3, RPL9, BAIAP2L1, KIF23, ACTB, VIRMA, RPS13, SND1, MRPL55, BCCIP, RPL4, NFIA, LMNA, API5, RPS18, CUL5, SKIC3, HAUS2, POLR2A, KRT18, CUL7, MTCH1, SLC25A17, EED, RPL17, SF3A1, RPA1, GK3, AGO1, ZBTB7A, CDKN2A, KIF20A, GLYR1, H1-10, PML, EMD, PTPN1, DDX39B, MRPL39, HMGB1, FRY, MRPL51, SRSF1, RPL18, SLC35A5, FN1, RPS15A, RPLP1, KPNA1, PRPF40A, BIRC3, ZNF442, PDHA2, RBM45, ZNF689, MOV10, RUNX1, UHRF1, SUPV3L1, DDX31, SNRPF, MCAT, RFC4, RPS27, ATG3, HNRNPH1, GNL3L, ZC3H14, LSM14A, POC1B, SNRNP200, DHX33, PINK1, BTF3L4, PHF14, RNF31, ITGA4, NGRN, STXBP3, HNRNPA2B1, RBM42, PDCD11, YBX3, MRPL46, NEDD4, MYBBP1A, PSMD6, CELF1, VTN, SLC25A32, COPS5, RRP12, NUCLEOLIN, PHF6, H1-5, RNF2, HNRNPA3, KIF14, FANCD2, MACROD1, ERG, RFC2, MRPL52, ZFR, RFC1, RIOK2, RPL30, AVEN, RIT1, NAA16, ITGA5, MRPL45, CAPZB, MRPL10, HNRNPA0, DDX1, CTCF, S100A9, RPL24, HDAC6, METTL14, ARFGEF1, IGSF8, CACNA2D1, RUVBL2, FBXO7, IVNS1ABP, RCC1L, FZR1, STRBP, TARDBP, RRP1B, DIDO1, DBT, KPNA3, CHMP4B, GRK5, RPS12, MRPS15, MRPL24, BCL2L1, GPN1, NOC3L, MRPL32, WDR3, DOT1L, WTAP, HSPA5, BAG3, CEP250, CCDC8, HNRNPK, NR2C2, CHD1, RNF123, LAMP2, UBXN6, RPP25L, MRPL3, FTSJ3, PIH1D1, RBM34, MRPS27, DDX24, PTCD1, DCPS, LARP7, HP1BP3, ATXN3, H1-0, RPL11, TUBGCP3, MDC1, RHOB, HNRNPD, PUM3, NSD2, TAF15, HUWE1, DGCR8, CIT, NUP50, PRMT8, CENPV, CAND1, MRPL49, RPL10L, SMARCAD1, ZEB1, INS, RFC5, RAB5A, USP36, EXOC7, MRPS30, LGR4, SMU1, RPL23, ABCF1, CNGA3, NVL, MRTO4, NONO, CCR1, SMC1A, CDKN2AIP, HDAC4, RPS29, DDX50, RPL10A, BRIX1, NDN, EEFSEC, MRPS10, HNRNPR, TRIM29, PHF8, ILF3, HSD17B4, POP1, KAT2B, RPS16, CPSF6, MRGBP, SPOP, GNL3, NKRF, DHX29, MORF4L2, RALY, LIMS1, SBF2, TPR, MRPL28, CDK2, EBNA1BP2, RPS24, ICAM1, PHB1, NELFB, RIN3, H2BC21, TRA2B, H4C1, SSBP1, GPC1, MAP4K5, CEP57, CDCA4, ATRNL1, GTF2F1, MRPL17, PABPC1, CCNF, RPS7, RBM39, G3BP1, PRR3, RPA3, AHSA1, EIF2B4, PNO1, CUL2, RPS23, TADA1, ELAVL1, BAZ1B, TSR1, HDGF, HNRNPDL, SPATS2L, MRPS21, HNRNPL, THRAP3, MRPS31, RPL6, RPA2, NAA40, NLRP7, MKRN1, MAGEA3, CEP76, TRIP4, KRR1, DDX54, RBM14, UTP14A, IFI16, ATP5F1A, MRPL9, CALR, THAP11, STAU2, RSL1D1, DDX27, SREK1, MUS81, SSRP1, NTRK1, MRPL2, REXO4, RMP64, MYC, FAM120A, TRUB2, DHX9, NDRG1, SUMO2, MRPL23, FBP1, FKBP3, ZFYVE21, TRIP10, CUL3, OTUD6B, RPL12, RPL28, RPS3A, UBTF, AGR2, NBEAL1, DIMT1, CHD4, MAGED2, CENPW, EBPL, FBL, USP39, KIAA2013, KRT17, MCM5, RPL32, MRPL35, NFKBIA, BAG5, MRPL15, SRSF11, RPS21, YARS2, KPNB1, ITFG1, RPS5, MRPL21, AURKB, RPS3, PDCD6, DDX47, RPS17, AAR2, PGRMC1, PRPF8, CEBPZ, MRPS18B, TMX2, GRB2, DHX36, RPL15, SRP9, GAN, OASL, TFCP2, FAM120C, CEP70, SPPL3, DDX6, WDR18, EXOSC4, KPNA2, TRIM37, MAGEL2, SPRTN, CHEK2, PLEKHA4, HSPB1, RRP15, PNKP, MRPL1, ISG15, HSPA9, RPS15, CENPA, SNAI1, ZNF622, SRRM2, USP14, RNPS1, BMP4, BRCA1, PABPC4, BTF3, CRBN, MDM2, MEPCE, EIF3H, HNRNPH3, ARRB1, GALE, RPL10, SHC1, IGHMBP2, CUL1, RPS14, MRPS14, AURKA, UTP18, RBM28, SART1, PTCD3, TGFB1, SNRPC, NOP58, ALYREF, UBA52, EME1, REST, NPM3, MRPL13, EXOSC10, IK, KRT14, RPL36, RPS25, CDC42BPA, EIF3A, FBXW11, MRPL48, TOP2A, TPD52, NIPSNAP2, SNU13, PRKN, RECQL4, HEXIM1, NOL6, ECT2, CDC5L, RPL19, CHD3, MAGOH, RPL21, DDX21, GAS7, MRPS33, EIF3F, RPL18A, OBSL1, APOBEC3F, MRPS35, FGD6, EIF2B2, TNF, SERTAD1, SLC44A4, MRPS2, MRPL38, CCDC86, EIF2B3, DLG1, PTEN, RPLP2, RPS9, FCF1, NOP2, UNK, AICDA, BAG1, PPT1, IGF2BP1, MORF4L1, XRN2, GSK3A, IL7R, BRD4, RPL36A, NT5C1A, YBX1, CBX8, RIOK1, METTL3, RPLP0, PTBP1, SH3GL3, UBE2I, TRIM55, RIOX1, RRS1, PCDHA2, RPL27, RNF169, SAMD1, PAGE4, TRIM25, CIC, MRPS26, HNRNPAB, PCDH7, EIF4B, LYAR, KIAA0753, CYLD, MRPS18C, PSPC1, DDRGK1, POU2F1, DDX18, ARAF, RRP7A, RPL5, KRABD2, SNRPB, PRPF4, VRK1, UPF1, ZNF35, RB1CC1, PKN3, SNRPA1, LMAN1, ATP6V1B1, ANGEL2, LGALS9, SNW1, ZFP36L2, RPL7, FOCAD, MRPL27, RTRAF, H2BC13, WDR36, KRT3, MATR3, PPP4R3B, NFX1, LAPTM4A, RPS8, EP300, RBX1, EMC9, DHX30, GNPTAB, MRPS28, RAD21, WWP2, SMC3, MRPS24, IKBKB, TOP3B, PRMT1, RPP38, HNRNPA1, ZC3H18, GTPBP2, TUBGCP4, SNRPA, MRPL57, RC3H1, MRPL16, RPL27A, MCM2, YTHDC2, MKRN3, VHL, SOX2, SFN, BRF1, GSK3B, TP53, RPL23A, ARIH2, MAX, BRD7, NPM1, HERC5, CPLANE1, LGALS3BP, DAP3, SAP18, NAT10, NUDCD2, CCDC137, MAP1LC3A, PRPH, GADD45GIP1, ITGB4, PRC1, MARCKS, RPS6KB2, ILF2, RNF4
Column: 41467_2023_38797_MOESM7_ESM.xlsx-4d_BioGRID_RBP-BIOGRID_HNRNPU
Caption: proteins were identified, many of which were unknown to complex with LIS1 (Supplementary Data **4a**)  Supplementary Data 4

Genes (1014): ENC1, PRR14L, BRD4, ARMC5, SGK2, MIS12, GSK3B, SGK3, ATXN3, SHKBP1, BRD7, P4HA1, BMAL1, APOE, BTRC, PLAAT4, IFIT1, HSPA1L, BCAP31, PTK2, KLHL1, CUL4B, KCNQ4, CHD3, PTK2B, SLFN11, AGO4, AURKC, NR3C2, CDCA5, HNRNPK, NPRL2, RGS11, ZNF598, USP50, SNAI1, RAB40A, LAT, MYG1, TRIM56, CDK7, MYO3B, ASB3, IRF1, HRNR, NOD1, LYN, GAN, EPHA3, HUWE1, GRK5, TTR, HECTD3, PRKX, GABARAPL1, PLA2G4A, GSK3A, BMPR1A, RPS6KL1, DTX4, EPHB1, EPHB6, PER2, ATP5F1A, DNAJB6, PLCE1, SLC2A4, TOMM70, PREB, METTL3, CDK18, KEAP1, DDR1, VRK3, SCRIB, DTX3, TXNDC5, CDK14, TTI2, TLN1, STUB1, EDEM1, OGA, DCLK2, CDC25C, EGFR, PLG, DAPK1, NR3C1, TNNI3K, RNF111, RNF114, EIF3H, SSR3, PRMT5, SOCS6, FGFR1, METTL22, FAF1, CDK9, PASK, FBXW7, PABPN1, AICDA, C4A, AHR, BBX, GRWD1, BCL2, DAPK3, ILK, FBXW8, PRKAA2, TNIP2, MKX, LGALS8, FBXO25, KLHL22, LRRK1, PPIL2, PLEKHA4, NUDCD3, CDKN2A, DNAJA1, MAP3K8, BCR, MCM3, LSM1, GUCY1A2, CSF1R, MAPK14, UNC45B, CAV1, DNAJA3, MAP3K11, DCAF13, PI4K2B, AGO2, KLHL26, TERF2, TTK, PPP5C, HEXIM1, IRAK3, RBM39, HLA-DRB3, NPAS2, LOXL2, IKBKB, MCL1, SVIL, GZMA, CCIN, VPS41, ATG16L1, ACVR1C, DYRK1B, CHUK, ZMYM1, APOA4, MYOCD, MOS, KCNA5, VPS18, KSR2, PIH1D1, NDN, VCAM1, NTRK1, TUBB4B, UBASH3B, RPS6KA3, ABCG2, ISG15, FBXO3, NOS3, HMBOX1, PTGDS, NPHP4, HPX, MERTK, ERBB3, AURKA, MAP2K3, SSR4, KRT17, PIK3R2, EPHA4, SACK1H, HERC4, RAD51, ZFP36L2, HSPA6, UHRF1, SIRT1, TXNIP, UQCRC2, FBXO24, IKBKG, FYN, BRF1, CHAT, HSP90B1, PRKCG, EFTUD2, CAMK1G, FBXO7, RAMAC, FBXO38, UFL1, ACP2, CDK3, CNOT6, MTHFD1, MTREX, EZH2, CDKL2, XPO1, CSNK2B, TRIM2, DMPK, CDC73, MTOR, WWP2, YWHAB, KLHL10, TUBB, XRCC1, TGFBR2, FGF11, MLF2, APP, CSNK2A2, MAPK4, RPLP0, JUP, STK38L, FASN, EPRS1, TSSK3, RUVBL2, CIT, SF3B3, PPP2R1A, MAST2, TUBG1, UBQLN2, CAMKK2, HLA-DRB5, STK38, ZNF215, PTEN, PSMD1, PAK1, CDKN1A, PPP6R3, ALK, CAMKMT, KLHL34, KATNA1, AIP, CFTR, ZBTB20, CDC34, RIOK1, RPS16, C4BPA, MYLK4, NEIL3, SERPINA3, TRIM49, TAB1, RPS6KB1, MAP3K3, FLG2, CHMP4C, DSN1, GRK7, PIK3C3, ZBTB17, RAF1, RPL7, ZBTB49, ULK1, SETDB1, ESR2, LRP1, SLC9A1, KDR, BAG2, VTCN1, MST1R, RPS6KA1, DYNC1H1, TMPO, KBTBD4, CYLD, TYK2, RAD52, HIF1A, CHTF18, RPS6KA6, SLC3A2, PACRG, FNIP2, STK36, AGR2, TP53RK, UBL4A, PTGDR, VCP, WTAP, NUDCD2, GBP2, CTNNB1, PRKDC, FOXD4L6, UBE2N, KLHL6, MAP2K7, EEF2, WDR76, KCNH2, CDK4, RPS6KC1, KCND3, KLHL15, PGK1, NANS, MMP2, CKS2, DET1, EIF2AK2, EPAS1, CLK3, CLU, HSPA1A, CACYBP, HCFC1, MYC, TRIM25, NSL1, ACVRL1, RPS15A, TRIM37, CFLAR, RIN3, AGO1, SRPK1, RRM2, NMNAT2, HSPH1, SRPK3, PHB1, BRCA2, KLHL25, HLA-DRB4, SPSB1, AURKB, SMYD3, AIPL1, HSPA5, RBCK1, UCHL3, ESRRB, ZBED4, FLT4, FBXL13, ALPK1, PRKCQ, CRBN, GC, TSSK6, JAK2, TRIM23, KLHL13, TCF25, AASS, MAX, NDRG1, WWP1, SMG1, RPL32, OGT, PRKCH, TEAD2, JAK1, USP19, CEP97, RPTOR, MAP3K7, WASL, HDAC4, KLHL36, PIM1, ASB2, FBXO34, KLHL14, SIN3A, KAT5, CDK2, YWHAZ, DCUN1D1, FBXO27, AKT3, BLM, TUBB2B, KRAS, PKM, PPARD, KCNA6, GBA1, IL1B, SLC12A3, UBASH3A, RIPK4, ZBTB7A, MID1, H2AX, CCT2, IFT38, RPS20, MAP4K2, HPR, ASB17, GUCY1B1, TSSK2, TESK2, RIPK1, TUBA1A, ATR, PAK6, TOMM34, GSTP1, TESK1, HADHA, C3, PRKCZ, PCGF3, MDH1, SERPING1, PRKD1, LMAN1, FBXL12, COL12A1, TRIM41, POLR2E, MEPCE, GNA12, IRS4, MAP3K14, A2M, CEP76, CAND1, RPL17, FLCN, HDAC6, CDC5L, ST13, SIM1, DNAAF9, CAMKV, FZR1, ACTN1, TIE1, PSKH1, CDK15, BLK, TOMM40, MTA2, PRKCI, ARAF, MAGED2, MINK1, IKZF1, FGD5, VARS1, UNK, FBXL15, YAF2, CDK1, RNF40, RAPSN, DMRTA1, FBXO28, BECN1, SH3RF2, CAPZB, NR1I3, THAP4, ITFG1, RHOBTB1, PPARG, AXL, RPS3, FLT3, USP11, SND1, FASTK, CANX, MAP4K4, HLA-DRB1, CACTIN, CLK2, VEGFA, IFT54, NUDC, URI1, MIF, UBE2M, TRIM7, AKT1, PDIK1L, CDC37, AARS1, FKBP6, CDKN1B, RPS6KB2, ZFYVE21, TNK2, EDRF1, CRY2, ANKMY2, ERBIN, ANKRD55, ALDOA, RNF19B, FER, ENO1, TERF1, DYRK2, NUAK2, SUMO2, BRAF, UCK1, AGT, G2E3, METTL14, TBK1, CDK6, SPOP, PRP4K, ATF3, GSDMD, IKBKE, ITGB1BP2, RHOBTB2, AAR2, INSRR, SIM2, SNRPE, HNRNPAB, NIPBL, FBXO17, CKS1B, TRIM32, APOA1, MAPK3, ASB4, FAM162A, SNRNP200, CUL4A, LNX1, PAGE4, EEF1A1, MAP4K1, ERBB2, HSPA2, SQSTM1, ESR1, PTGES3, CHEK1, EIF2S1, NLRP2, TBX22, FN1, RNF31, PRNP, COPS3, TTC4, CEP57, CCDC117, ACVR2B, PAFAH1B1, NLRP12, PRPF8, FBXL18, AMHR2, HDAC2, SOX2, PPID, DNAJA2, FANCC, NAA40, PRPF19, RGS7, GUCY2D, HLA-DRA, PTK6, ZC3H18, PTPRF, PRKN, TRIM73, NUMA1, NTRK2, SUGT1, HCK, MYH9, FBXO10, PKN2, FUS, STK35, HSP90AA1, RB1, FLNA, CCND1, LIMK2, NEDD8, MCM2, FBXW2, MAPT, TARDBP, HERC6, A1BG, HSP90AB1, HOPX, TTC9C, THBS1, PPT1, NEK8, NDUFAF2, CEBPE, RECQL4, KCTD8, METTL18, TPM3, CAMKK1, IFI16, RCBTB1, GNAI2, NHLRC1, MYLK3, RGS6, CALCOCO2, MAP3K5, FANCA, FGFR3, MKKS, PGR, KSR1, STK11, REV1, TMEM106B, CIC, SPRTN, FBXL14, VHL, SNW1, DDX60, VIRMA, DDRGK1, HIF3A, MCF2, RAD21, FKBP1A, UCHL1, CDK11A, CUL2, DNAJC7, AR, TAOK3, CSK, RPS4X, LGALS9, BRCA1, PRKACB, YES1, SLC25A5, DYRK4, SERPINA1, TGFBR1, FKBPL, ROR2, SERPINB5, RPL5, MYOD1, CUL3, TSSK1B, PRKCA, GIGYF2, CDK5R1, RPS3A, CUL1, EIF2AK1, TFCP2, NLRP3, ABL1, CERS2, PINK1, SUPT5H, BAG1, MAP2K5, FBXO4, SPATS2, PPP6C, CAMK2B, BSG, SMYD2, ATP5F1B, RPS6, UBA1, PSMD10, STK32C, PAN2, STIP1, PIWIL2, CSNK1A1, SOCS1, MAP2K2, HMGA1, CILK1, FBXL3, GRK2, APOB, PDGFRB, PRKACA, AHSA1, NFRKB, RALBP1, NFIC, HSF1, ITIH1, TUFM, HSPA8, NXF1, TRIM36, RCAN1, NES, FBXO9, PRKAA1, BRMS1, SRC, HTT, MCM5, SHMT2, LRSAM1, ILF3, PRKG2, PDRG1, STYK1, HK2, ARRB1, TERT, MET, LRRK2, COBLL1, IGF1R, DAP3, IARS2, LRPPRC, NOS2, ACVR1B, STK32B, GRK6, BIRC5, SREBF1, ZC3H7B, EIF2AK3, COPS5, TCP1, FGA, FES, ERBB4, STRADA, SGTA, TADA2A, MDM2, RAG1, CDK13, CAMK2G, NR1H3, CAMK2A, SP1, SPSB3, TNK1, SPTAN1, YTHDC2, TRIM17, DDR2, DCD, CDC37L1, MAST1, ATP5F1C, NOX5, MAP3K9, ZNF74, ANKK1, U2AF2, FBXO6, NPM1, NEK11, VDAC2, RPS6KA2, LDHA, WSB2, BCL6, ALG2, EGLN1, HDAC5, TAB2, HSPE1, FANCD2, FRK, MAPK15, CDKL4, PRKCE, DYNC1I1, CAMK4, NLRP4, ATP5PB, SRMS, PSKH2, KCNS3, JUN, MAP3K6, BAG4, STK33, UNC45A, ATF2, MAPK8, HSPA1B, G3BP1, PMF1, RPS6KA5, YAP1, DDOST, SSBP1, MAD2L2, CAP1, CDK11B, GRB2, PPARA, CHORDC1, STARD13, RPS6KA4, RPL29, FBXW11, BAG3, RCBTB2, MAP3K15, TRIM74, GTF2IRD2, FKBP5, PTDSS2, CALM1, HDAC8, SKP1, PRDM1, SNCA, GLI1, HES1, TYMP, NEK4, LIMK1, PRAG1, PRKD2, FKBP4, TTC1, NTRK3, TFDP3, ASB6, SPDL1, TRAF3IP2, PIM3, MAP3K2, MYLK2, AHSG, KCNG1, MAP3K12, EPHA2, H3-4, TUBAL3, KLHL32, CALD1, P4HB, SLC35B2, TYRO3, FBXL2, NR2C2, FOXP2, SPAG1, ANAPC2, POU2F1, IRF3, PCGF1, CXXC1, COPS6, ACTG1, CDH1, SKP2, PKN1, FKBP8, ITK, HSPA9, GAPDH, RPL23A, FBXL6, RC3H2, GALE, HNRNPA1, SERPINC1, RHOBTB3, HAX1, FOXM1, IP6K2, HSPG2, FBH1, LLGL1, IRAK1, GRK4, NR1I2, PRKCD, TRIM10, RPL3, ERN1, TF, FBXW5, IQCB1, LHPP, FBXO40, MATK, LARP4B, NEK9, PPIE, PSMB5, TNFAIP3, CDK5, HP, MARCKS, ISX, PIM2, MAP2K1, RNF10, SHC1, RFWD3, ALDH1L1, MDM4, TP53, LARP7, KLHL29, MGMT, LGALS3BP, KBTBD7, LCK, TJP1, IRAK2, PSMA3, ARNT, PI4K2A, BTF3, HSPA4, SGK1, FLII, EEF1AKMT3, NUCLEOLIN, BTK, CP, GSN, FBXL8, HSPB1, AGO3, CEP250, WEE1, RET, RB1CC1, RPAP3, CD4, DDX59, HP1BP3, WDR20, MUSK, PRKCB, FGR, CUL5, CSNK2A1, KLHL23, PCBP1, STAT2, BMX, SENP3, PCGF6, EIF3F, HIPK4, POGK, EPHA1, WNK4, POLH, KLHL38, CAMK2D, YWHAE, MAPK7, APAF1, CFB, PSAT1, MUC1, AKT2, AMBRA1, STAT3, IRF2, RPSA, DLX6, MAFG, FNIP1, AREL1
Column: 41467_2023_38797_MOESM7_ESM.xlsx-4d_BioGRID_RBP-BIOGRID_HSP90AA1
Caption: proteins were identified, many of which were unknown to complex with LIS1 (Supplementary Data **4a**)  Supplementary Data 4

Genes (559): ZC3H18, TRAPPC13, FKBPL, IARS2, LCK, KRT17, IGFBP4, SSR4, MAPK6, NUP107, RPL5, PGK1, ARAF, GLI1, NTRK1, PRKAA1, ATP5F1A, TAF1D, SUMO2, FGD5, ATP6V1B2, HSPE1, AGO3, USP11, SENP3, CDK4, TES, NPM3, TOMM34, SQSTM1, CEP250, JAK2, NR2C2, CRY2, MCM2, MAU2, RHOBTB2, BSG, TUBA1C, DDX24, PSKH2, MAP1LC3B, IQGAP1, NDN, UBQLN2, BMX, TPM3, KPNA2, HMBOX1, SLC2A1, AARS1, DNAJA2, IP6K2, PRKN, HSP90AB1, GRK6, NME1, HDAC2, KIF23, DDRGK1, RUVBL2, FKBP4, STIP1, NUP85, CCDC8, CHMP4B, MAP4K1, AXL, FYN, SHC1, CDK11A, TTC4, TNNT1, LRPPRC, MAPRE1, METTL22, TCP1, ITFG1, MOGS, USP15, DYNC1I2, INSRR, SNRPD1, VPS45, DERL2, RAD21, HEXIM1, AURKB, MCM6, DNAJC7, NPHP4, TUBB, MYL6, CDC5L, PRPF8, FGR, GRK2, CAMKMT, WASL, XPO1, NPAS1, MTHFD1, FGF11, RECQL4, UNC45A, TNIP2, YWHAB, ATP5F1C, TUBB4B, RABGEF1, STK35, LATS1, STUB1, RPLP0, RPAP3, SAR1A, MCM7, FBP1, HLA-DRB1, CALR, LARS1, EGLN1, ATP5F1B, INPPL1, NANS, UBASH3B, ARF1, CTCF, PRKCZ, RNF31, MAST1, AR, UNC45B, RPL10A, DCUN1D1, BMPR1A, PPIE, HEY1, ATP5PB, PHB1, AKT3, ESR1, SLC33A1, AKT1, LGALS3BP, LHPP, RPL32, FGFR1, TRAPPC12, ESRRB, CDK5, PSMB5, B4GALT3, GPN1, AMHR2, MAP2K5, ACTN1, CDK18, ANKRD55, SGK2, SGTA, MAP2K1, RPS6KB2, RPS6, HGH1, FKBP5, RPS6KA4, ITGA4, TFCP2, METTL3, CUL1, CCNF, EMC4, HLA-DRB3, CDK6, HDAC5, SNW1, CDKL4, FUS, SMYD3, HAX1, PSAT1, CRK, ENO1, BRAF, CUL5, RIN3, GSK3A, CDK13, CDK15, SLC6A4, TP63, LRRK2, GRB2, ARRB2, EDRF1, HDAC6, NXF1, SEC24C, EFTUD2, SHMT2, AIRE, MAP2K2, RPS23, CHMP4C, RPS6KA1, MAN1A1, UBA1, DBN1, NEIL3, SNAI1, HSPA4, TMOD4, NR3C1, LGALS3, CDKN2A, UBC, STAT1, AURKA, MAGED2, HDAC4, NOTCH1, SIRPA, PAGE4, SUGT1, CDC37L1, IKBKB, B4GALT1, ARFGAP2, HYPK, SKI, MAP3K14, KIF20A, BIRC3, STK33, HTT, LDHA, CD4, POLE3, CDC73, FASN, MDM2, MAPK7, UNK, KHDRBS2, TSSK6, CUL7, CIC, PKM, RC3H2, YWHAE, TRAPPC5, ATG16L1, MYO19, RPTOR, MCM5, ATXN3, MTCH2, TET2, AASS, U2AF2, MTOR, BTF3, EED, TXNIP, FGFR3, ZNF598, TUBGCP2, EEF2, SOX2, BCAP31, TP53, SRC, YAP1, HSPD1, RPL7A, PSMD1, RNF123, IGF2R, PNPLA5, POLR1C, PSMA3, RIOK1, FZR1, IFIT1, CFTR, SLC9A1, NR4A1, BTK, EIF4A1, RPSA, BAG3, CAND1, PPP6C, DDOST, YAF2, RB1CC1, RPS16, OBSL1, FANCD2, CDK9, MYCBP2, TRIM8, RAB1A, GALE, RPL7, SPDL1, AGR2, LGALS9, HIF1A, HSPA1A, RO60, RPL6, PLA2G4A, NPM1, BRCA2, HADHA, USP19, IPO7, SND1, ACD, MYC, VIRMA, VCAM1, ZFYVE21, GAPDH, CDC34, P4HA1, RPS26, LYN, CRISPLD2, PAN2, XRCC3, AGO4, CLK3, GRWD1, TRAPPC2L, PRKACA, MTF2, BRCA1, CDK2, COPS4, UQCRC2, POT1, GRK5, GSK3B, BRD4, TUBGCP3, RPL14, AICDA, TSC1, RIPK4, TRAF2, MDH1, PIH1D1, HSPA8, CCT2, MYLK4, IFT38, HSF1, PRKCE, FBXO6, WWP2, ERBB2, CYLD, CAPZB, UBE2L6, CDK3, CDC37, SEC23B, HLA-DRA, IKBKG, DCTN2, UBE2M, GABARAPL2, CUL4B, NOS2, ECT2, CRBN, EGFR, SLC35B2, TRIM6, ISG15, CUL3, IVNS1ABP, CHD3, HSP90AA1, CTNNB1, PRKDC, HCK, SPRTN, HSPH1, IFT54, PPT1, P4HB, RBM45, USP50, GNAI2, RPL3, UBE2D3, AIP, PRKACB, NAA40, GSDMD, UBL4A, GABARAPL1, TRIM21, PINK1, PTK6, RPS4X, FAF1, LATS2, SRMS, RPS3A, CDH1, ACE2, INSIG1, EIF3H, TERF1, FN1, AAR2, UBA52, RPS6KA3, GTF2E2, TUBA1A, MAGEA3, AURKC, AHSA1, ANKK1, SERPINB5, MET, ACP2, DNAJB6, NEK2, ARL5A, COPE, WDR5, LARP7, PML, DCAF7, SPTAN1, LMBR1L, MAPK14, TRIM37, KIF14, NEK4, HSPA5, CRYL1, EIF3F, CHRAC1, SOCS1, PTEN, SOD1, METTL14, RAB2A, TRAPPC11, HSPB1, SHKBP1, ALDOA, FCHSD2, MAP3K11, YES1, TNK2, RAF1, CALCOCO2, TUBG1, REV1, MYLK2, FLNA, RNF4, ZNF746, MAPK3, ERBB3, PDIK1L, CYP17A1, PRC1, HUWE1, DDX59, CDK7, UBE3A, GBP2, CCDC117, FKBP6, NFKB1, DTNA, KEAP1, TINF2, NUMA1, MGMT, GRHPR, ANLN, NBR1, UBE2J1, CSNK2A1, CUL4A, POLR1D, FKBP8, PTDSS2, CACYBP, PCBP1, TAF10, PRKCG, CIT, MYG1, SEC31A, HECTD1, CLIC4, RPL17, RPS2, CHUK, BLK, MEPCE, ITK, CEP76, PSMA2, OGT, ACTG1, ITGB1BP2, MVP, UCHL1, PPP6R3, RBBP8, STK11, MKNK1, GAN, EEF1AKMT3, RBX1, HNRNPD, CAP1, CARM1, JUP, TMEM41B, CSNK2A2, TTC9C, HLA-DRB4, RBM39, KRAS, VDAC2, SLC25A1, CSK, UFL1, PPID, STOML2, FANCA, HADHB, CAMK2A, MYH9, IGF1R, HNRNPA1, CHORDC1, PPP5C, AGRN, VCP, PLEKHA4, CUL2, AGO1, PTGES3, HLA-DRB5, INSIG2
Column: 41467_2023_38797_MOESM7_ESM.xlsx-4d_BioGRID_RBP-BIOGRID_HSP90AB1
Caption: proteins were identified, many of which were unknown to complex with LIS1 (Supplementary Data **4a**)  Supplementary Data 4

Genes (434): SNW1, RAB5IF, PDIA3, OGN, TOMM5, BRCA1, WDR5, HADHB, VDAC2, RNF4, USO1, U2AF2, RNF181, SH3RF3, CATSPERT, SUCLG2, TFAM, ARSA, P2RY6, KIF15, ANPEP, IFI16, CLU, UBASH3A, SIRPA, CUL4B, BIRC3, TPI1, APAF1, RFWD3, CUL3, DPP4, VDAC1, TMC6, ERLIN2, TERF1, MYC, PRKN, NDUFS8, PCNA, PINK1, CDC5L, KDM4B, PTEN, SUN1, TERF2, ITIH3, FBXO6, PIH1D1, GSK3B, DNAJC30, ENO1, SYVN1, DNAJC10, LDLR, PPT1, ALDOA, FURIN, YAP1, CCDC112, UQCRQ, BLK, TNIP2, KCNQ4, UQCRC2, CYSLTR2, EMC2, COPS5, CCDC171, CDYL2, CHMP4C, BAG1, DDX39B, DHFR2, OGT, BIRC2, NDUFV1, PRDX4, SUGT1, LYN, PER2, HADHA, HSP90AA1, CORO1C, XRCC3, LARP7, IPO9, VDAC3, APOB, KPNA3, FANCD2, COX7A2L, RACK1, CCDC8, ITGAD, EDEM3, MCF2L, H1-5, SMG1, LRPPRC, DNAJB9, COX7A2, HEXIM1, MGST3, C1GALT1, RNF144A, CUL2, HDAC4, TCTN3, RPN2, ALDH1L1, SDHA, LGALS9, STAT3, MAPK6, ZNF746, ERLEC1, COX6C, SOAT1, STXBP2, NIPSNAP1, MDM2, CALR, DNAJC3, MARCKS, STAT1, SLC25A1, COXFA4, AURKB, EFEMP1, UCHL3, HNRNPU, CSNK2A2, RAE1, FAF2, GSAP, HSD17B12, LRRC63, ASPM, EPN3, KIF23, MCM2, RAB7A, FANCC, DERL1, RPN1, HSPA5, VCP, PTGES3, CNPY2, ECT2, PHB2, SEL1L, DPF2, GANAB, AGR2, GPR37, HDAC6, SIRT3, SLC25A3, H1-2, ACE2, RAB8A, TMPRSS4, NTRK1, RIT1, METTL14, COX5A, SGTB, XRRA1, ARAF, ANXA5, PLEKHA4, SMARCC2, CLTC, UQCRC1, TUBB4B, POLK, MEPCE, NDUFS2, PRKCA, IDS, SRBD1, ADAMTS3, COX4I1, PRMT2IP, ZC3H18, EIF2AK3, NAA40, ATXN3, UFL1, CDC37L1, NGB, CLGN, COX7C, INS, RBM39, RB1CC1, RUFY1, HCN2, PTGFR, EVI5, RCN1, PSMA3, PPME1, TOMM40, CD274, OST4, BRCA2, CACYBP, MKI67, UBE2M, VAPA, CALR3, USP25, TRIM68, APOO, CIT, EYA1, CCT3, NDUFS3, BRAF, CANX, VWF, RMDN3, TXNDC11, NIBAN3, LRRC59, AKT1, TRIM37, ANXA8L1, CFTR, VIRMA, AKAP1, KRAS, DNAJB14, PXMP2, ACADM, SPRTN, FYN, CAP1, KIF20B, MAPK7, POLR2E, IGF1R, CUL5, PTPN11, RXFP3, CALU, H4C1, AK9, SUPT6H, HNRNPH1, NDUFA9, LGALS8, TP53, UBA5, RELCH, BTF3, NDUFS5, CRELD2, DNAJC18, RNF43, ESR2, IKBKG, DUX4, ESR1, NDUFS7, DNAJC2, SEC62, RECQL4, TOP3B, ERGIC1, ERBB2, SUMO2, IMMT, SOD1, SENP3, TKT, CAND1, SLC9A1, ESRP2, H2AX, DNM1L, TMEM106B, SYNE3, TFCP2, BASP1, NR3C1, NR2C2, ATF2, MLLT3, TSLIG1, GPRC5B, TXNIP, SHTN1, DNAJB12, NDUFS1, PDIA4, MYL12A, CTSL, CCT2, PRKCSH, DLD, RER1, ADRB2, OBSL1, SAR1B, RIGI, SLC33A1, EED, GALNS, CYC1, MEDAG, COX15, DAAM1, CUL7, CTSB, P4HA1, TEX101, CUL4A, ATP5F1C, CKB, UBE3C, NEDD4, FANCA, IQCB1, NKX3-1, HSPA13, BRINP1, FBXW7, SMARCA4, BRD4, CSNK2A1, FAM20C, EGFR, EBP, SERPINE1, TRIM24, EFTUD2, DNASE1L1, KIT, PDHB, PHB1, PTPRN, SWAP70, CAMLG, BCAP31, DNAJB11, HSD17B10, NDN, PPP1R12A, GLT1D1, NOP56, ACTR3, ARF4, HUWE1, LPIN1, MCM3, WDR76, KPNA4, HMGXB4, KLF16, C1QTNF7, TPM1, VPS13C, AHSA1, TSR1, UGGT1, MYO1B, DLST, EDEM1, KIF14, TOMM22, COPS6, PHAX, PTPRR, ANKRD55, SRSF9, LYZL2, GBA1, SEC61B, HSP90B1, CTNNB1, LIMK2, PPIB, AAR2, PRNP, GABRA1, TOLLIP, PDHA1, AIMP1, DTNA, TCTN2, TMPRSS2, TCTN1, FMNL1, STAU1, HDAC5, PRC1, H2BC9, AMFR, ODAD2, OS9, METTL23, AGRN, FUS, DNAJC16, LRRK2, AUH, P4HB, ISLR, SMARCC1, RASGRP4, CDC73, ITFG1, LIG3, CUL1, PDIA6, CTSD, MYO10, ZNF780A, PAGE4, ATG16L1, CALM1, BAG4, STT3B, TUFM, CDK2, STIM1, DDOST, MT-CO2, RNF185, CTSS
Column: 41467_2023_38797_MOESM7_ESM.xlsx-4d_BioGRID_RBP-BIOGRID_HSP90B1
Caption: proteins were identified, many of which were unknown to complex with LIS1 (Supplementary Data **4a**)  Supplementary Data 4

Genes (73): MZT2B, PLEKHA4, MTF1, ASIC4, DNAJC5, STIM1, GDI1, DRG2, CCT8L2, USP32, FOXL1, RPS6KB2, HSCB, BARD1, CC2D1B, DNAJC2, WRAP53, FAM107A, WIF1, STIP1, NFAM1, S100A13, C22orf15, FBXO32, LMBR1L, PCLAF, DNAJB6, KIF2C, PAXIP1, TRPC6, SURF6, EFTUD2, TAB2, DNAJC3, KRAS, MAP3K7, MILR1, GMFG, GPX7, HYPK, PAF1, FKBP8, BRCA1, SMAD4, UBXN6, PDIA3, DEFA5, ADAM19, XAGE1B, NUDT14, ATP5PB, RWDD1, EGFR, SET, ATF6B, RECQL4, KDM4B, CYB5A, HNRNPCL2, LGI1, TRIM28, FASN, USP14, HSPA14, DRG1, EEF1AKMT3, RELL2, OGT, SNRNP27, POLR3H, LDLR, DNAJC17, TRIM35
Column: 41467_2023_38797_MOESM7_ESM.xlsx-4d_BioGRID_RBP-BIOGRID_HSPA14
Caption: proteins were identified, many of which were unknown to complex with LIS1 (Supplementary Data **4a**)  Supplementary Data 4

Genes (534): TCAP, DNAJC10, ENDOG, CPEB1, NR2C2, PTGS2, KNL1, FAM114A1, NDC80, TGFBR1, PRPF8, TTC1, NFKB1, BARD1, MMGT1, MYOC, PAICS, ERG, DNM1L, TXNIP, USP11, UBE3A, TRIAP1, SNAI1, NHLRC1, USP39, ISG15, OTUB1, PSMC2, DDRGK1, JMJD6, SMG1, HAP1, TTI1, EGFR, DNAJB1, NR3C1, BTF3, MKKS, MME, CRYBG3, CCDC117, SIRT1, HSPA8, CDK2, RECQL4, AIPL1, CARS1, ASPM, TEAD3, RAF1, PPP1CB, MAP2K3, COPS5, DNAJB2, KARS1, HPSE, HSPB1, BLNK, CHTF18, HDAC3, BCL2L12, TERT, BIRC3, DNAJA1, HNRNPD, SOD1, DNAJC7, AAR2, CLPP, LRRK2, PRR14L, NAA10, FANCC, UBASH3A, SYVN1, NSL1, AQP2, HSP90AB1, TCP1, CBL, UBE2L3, ACADM, FGFR3, DDIT4, PTPRR, COMMD1, DVL2, PRKCD, AGTRAP, TERF2, AR, PRKACA, PDPK1, CYP51A1, BRCA2, POU2F1, APAF1, BAG1, INSIG1, NOX5, ABCC2, DNAJC12, KCNJ10, OBI1, DNAJB5, ZEB1, CDCP1, PPP5C, RAP1A, WT1, PYCR2, TLR9, PPAT, BRCA1, NOS1, HDAC1, HSPA1A, DNAJB4, ENTR1, RIN3, RPTOR, RANBP6, HOPX, AGR2, ZFP36, KPNA1, PARK7, RPAP3, TOMM40, GPR37, VCP, RNF34, MGRN1, VRK3, CDC25C, CCDC90B, MBOAT1, BCL3, ATR, PRDX4, NTRK1, CUEDC2, CDK11B, TUBG1, PPP1CC, NAA40, DNAJC5B, BAG2, METTL21A, SPC25, MCL1, BCR, KCNQ1, TELO2, HSPE1, MAP3K3, FKBP4, DTL, BRMS1, CCDC8, ERLIN2, EMC1, FYN, KLF8, UBQLN2, NLRP12, SNRPE, HDAC5, YY1, BAG5, HSPA1L, TRAF3IP2, TP53, TYRP1, SEC23IP, HUWE1, SHMT2, AIMP2, ANLN, SSH1, CRMP1, CFTR, AP5Z1, PSMD4, PABPN1, FKBP5, TSSK6, CLTA, DENND2D, MTOR, DNAJA4, POLQ, INSIG2, TPD52, TLR4, RC3H1, CDKN2A, PRDX3, PRKAR2A, EZR, PMF1, ATXN1, SEC23A, UIMC1, OFD1, USP13, BAG4, FZR1, XIAP, TUBB, HSPA5, UNK, APOBEC3G, SMAD2, SIRPA, OPRD1, ZGRF1, BAX, CFAP52, FBXW8, KMT5C, PTEN, KDM4D, BRF1, PREP, RBBP6, POLR3F, CUL3, PNPLA5, SIRT6, EMC2, RELA, ASB9, NEDD8, G3BP1, HADHA, COL6A1, MTUS1, TFCP2, TOX4, NOS2, TUSC2, CRYAB, RAB29, RBM39, STIP1, GPC1, CSNK1A1, PPP1R10, MOV10, IRAK1, TXNDC5, HDAC6, PRSS23, GRB10, TARDBP, PA2G4, PLEKHA4, BRAF, FUNDC1, PTPN23, ESR1, LIN37, NF2, CDK1, CD40, KAT6A, RCOR1, CYP2W1, AIRE, NQO1, SP1, VIRMA, KRT18, GRK5, ETAA1, CSK, MAPK7, SENP8, ESR2, TAGLN3, PXN, HSPA6, THRB, HSPD1, GSK3B, PACRG, H3C6, CCT2, PHLDA1, ABL1, GZMA, HES1, ATG9A, AURKA, BCAS3, APTX, STUB1, RO60, JUP, ZMYM2, RIGI, RPSA, GRWD1, SLC2A14, DNMBP, MYC, EPAS1, RIPK4, METTL3, GART, PRNP, RBX1, GATA1, PPM1G, CCP110, AMFR, WDR82, CYLD, SQSTM1, PINK1, HSPH1, ERBB2, DCAF1, HSPA4, CAPZB, SUGT1, APPBP2, CSNK2A1, IRS4, SRC, SCLT1, CHAT, HSPA9, DDIAS, PHOSPHO1, HMGCLL1, SDHA, CEP295, MET, CAND1, DNAJC3, INO80, NXF1, MEPCE, DUSP1, TRIM63, GBA1, HSPA1B, SGTA, CUL1, TCF7L2, NFX1, MEN1, BAG3, VEGFA, ALMS1, CGAS, YAP1, SGO2, PARD6G, FGD5, ZWINT, MAP2K2, POU6F2, KCNH2, PRKCB, BRD4, SLC9A1, AKT1, DHFR2, TAGLN2, RRM2, TNIP2, METTL18, WWOX, PPP6R1, CUL5, KLF16, USP19, LARP7, CREB1, CPS1, MAPK6, TOR1AIP1, HCFC1, CTU1, APP, SIK2, MORF4L1, LIMK1, HIF1A, DNAJA2, MAP3K11, TRIM5, RAD52, SLC2A3, RHO, TTC3, HSPBP1, PHLPP2, UBL4A, TYW2, RUVBL1, RICTOR, AKAP1, HSPA2, NUF2, VHL, HDAC2, MRGBP, MAPT, TP53BP2, SIRT3, SHC1, MACROH2A1, SNX20, TP63, ZMYND19, NDRG1, SGK1, YIF1A, AP1M1, PHF1, HNF1A, PLK1, SSTR3, MAT2A, GRPEL1, REL, UBE2M, ST13, KCND3, PRKN, HSF1, MORF4L2, NUB1, NBN, XRCC5, FAF1, SH3BGRL, HSBP1, DNAJB8, ZAP70, SLC27A3, MIS12, CHMP4C, RPS3, PRKAA1, MSN, TRIM32, PHB1, DNAJC5, MARK4, PIM1, SPC24, EFTUD2, PCGF1, DNAJB14, HNRNPK, DNMT1, TRIM25, EGLN3, TTI2, LMBR1L, HECTD1, MAP3K5, RDX, BCL2L11, MUC1, EXPH5, TP73, KIF14, DNAJC9, KAT2B, CTNNBL1, CDC73, RBBP8, ATXN3, PPP1CA, SMAD3, VDAC1, TTC9B, CLTC, KIAA1191, SELENOS, IFI16, PRKCG, HEXIM1, PGR, HDAC8, HSP90AA1, MYLK2, STK40, MDM2, NCOR1, FES, ATG16L1, CDK3, CDK5RAP3, PCBP4, DSN1, CLTB, BCOR, OLA1, CDC34, TRAF6, CALM1, NR1I3, DLD, NINL, EPM2A, FTH1, PIH1D1, ZW10, MYOCD, GZMB, VRK1, IKBKG, ELP4, RC3H2, SIRT7, NPM1, SNCA, KDM4B, THRA, SAR1B, ABRAXAS1, GOLGA6L2, TERF2IP, TERF1, PSMD10, GUCY1A2
Column: 41467_2023_38797_MOESM7_ESM.xlsx-4d_BioGRID_RBP-BIOGRID_HSPA4
Caption: proteins were identified, many of which were unknown to complex with LIS1 (Supplementary Data **4a**)  Supplementary Data 4

Paper: PMC10244377 (part 3 of 7)
